Paper: PMC11260607
Gene lists read by software from the paper's tables and supplementary files (Rummagene). Names were converted to human gene symbols, whatever the organism studied; row order is not kept.

Column: fendo-15-1406442.nxml-Table_1-exposure
Genes (11): ARTN CCL28 CCL7 DNER FGF19 FGF23 IL12B IL13 LIF S100A12 TNFSF14
